Gene lists read by software from the paper's tables and supplementary files (Rummagene). Names were converted to human gene symbols, whatever the organism studied; row order is not kept.

Genes (15): CXCL10, IL10, CCL5, CCL7, TNFSF10, TNFSF12, IL13, SERPINE1, TIMP1, IL18, CXCL9, MMP9, CRP, VEGFA, LGALS1
Column: main.nxml-Table_2-Unnamed_0; main.nxml-Table_3-Unnamed_0

Paper: PMC11137520
